Gene lists read by software from the paper's tables and supplementary files (Rummagene). Names were converted to human gene symbols, whatever the organism studied; row order is not kept.

Genes (20): TUBB2A ETS2 ATP1B1 FZD10 PSPH C4BPB CXCL3 CA12 FMO5 CST1 HMGA2 ID1 C4A ABLIM1 SLC7A11 SIK1 SCGB1A1 CYP2B6 PNMA8A LYZ
Column: v1.xml-Table_3-Gene

Genes (18): CYP2B6 CXCL3 LYZ CST1 C4BPB SLC7A11 FZD10 ID1 HMGA2 TUBB2A PSPH ATP1B1 C4A ETS2 CA12 FMO5 SCGB1A1 PNMA8A
Column: v1.xml-Table_4-Gene

Genes (23): CADM1 ID1 PNMA8A SLC7A11 FZD10 CYP2B6 TUBB2A SCGB1A1 AHCYL2 ETS2 ATP1B1 FMO5 ABLIM1 LYZ GPX2 SIK1 CXCL3 CST1 CA12 C4A C4BPB HMGA2 PSPH
Column: v1.xml-Table_5-Gene

Genes (13): SCGB1A1 CST1 CYP2B6 TUBB2A HMGA2 LYZ ID1 CXCL3 GPX2 C4BPB ETS2 FZD10 C4A
Column: v1.xml-Table_6-Gene

Genes (13): C4BPB CYP2B6 PNMA8A FZD10 ETS2 C4A LYZ TUBB2A CXCL3 ID1 GPX2 CST1 HMGA2
Column: v1.xml-Table_7-Gene

Genes (17): ID1 PNMA8A CYP2B6 C4BPB ETS2 SCGB1A1 CST1 TSPYL5 GEM TUBB2A FZD10 GPX2 HMGA2 ANOS1 PAH CXCL3 LYZ
Column: v1.xml-Table_8-Gene; v1.xml-Table_9-Gene

Genes (9): SIK1 HMGA2 C4A FZD10 CXCL3 CYP2B6 FMO5 CA12 SLC7A11
Column: v1.xml-Table_10-Gene

Paper: PMC3909475
